Paper: PMC5297807
Gene lists read by software from the paper's tables and supplementary files (Rummagene). Names were converted to human gene symbols, whatever the organism studied; row order is not kept.

Column: ijms-18-00175.nxml--Binary_Serial_Dilutions
Caption: for the compounds. The scheme of serial dilutions for the compounds is shown in **Table 4**  The range of binary serial dilutionsC1C2C3C4C5C6C7C8C9C10C11C12C13C14
Genes (9): C6, C2, C7, C3, C4A, C9, C5, SUPT20H, C12orf57
